Paper: PMC5869742
Gene lists read by software from the paper's tables and supplementary files (Rummagene). Names were converted to human gene symbols, whatever the organism studied; row order is not kept.

Column: 41598_2018_23537_MOESM1_ESM.xlsx-S1_all_UF-Unnamed_1
Caption: Supplementary file 1, 2, 3, 4
Genes (1045): COA5 KRT75 VGLL4 DBI POC1A ANXA11 PSMA1 C4A CEACAM1 C4BPA USP26 KNG1 SLC22A3 CP GLO1 IHO1 TYMP DSP CAP1 SERPINB1 GAPDHS ATL1 MIA2 HNRNPD GLG1 VIPAS39 MBTD1 NAP1L4 ADK TFIP11 AGR2 IQGAP1 TIGAR THUMPD3 AHCYL1 PLEKHG6 C1S HNRNPK KRT14 ZBTB6 ACY1 HNRNPA1 DCPS FETUB DNPEP ALDH1A3 PSMA3 SPTLC1 PARK7 PSMA4 CYBRD1 HMGCS2 SLC4A3 TUBB6 PSME2 SH3BGRL2 PI4KA LEMD2 KIF3C DARS1 KRT5 HEATR6 NIT1 MTAP DEDD RIDA DSC2 OR13G1 CADPS RAB39B PAM DLGAP4 CCDC91 TBCB PNPT1 AKR1A1 ALDH2 ACTR2 VWA3B GOLM1 SELENBP1 SCRN2 CNDP1 SCAI UROD FKBP1A ARF4 ALDOB ALDH9A1 TPM4 LY86 TXNDC17 NQO2 EZR RAB8B LCN2 CEP85L CFL2 EML1 PAGR1 MNDA TBC1D9B MAN2B1 MAB21L3 PPP5C TLE3 KIAA1614 CLTC CSRP1 FH SERPING1 RAB7A TKTL2 TMEM18 YWHAG GSTP1 PBRM1 CNST SUGT1 FKBP3 NAB1 OLFM4 LGALS1 RBKS ENO1 CCDC57 ADIPOQ CLEC3B PHYHD1 TPMT PIGV UGP2 SERPINB10 APOH APOA4 F2 RHOC F9 CXXC1 RAB15 BTD MOB1A MSANTD4 TBC1D9 TUBA3D REP15 BLMH PMFBP1 BRSK2 LCN1 S100G DHX34 PRDX5 MBD3 PSMB9 HP NINJ1 QDPR CCT6A KNL1 NANS DPP4 ACVR1 MDH2 MRI1 ATP6V1E2 PGK1 LCP1 KRT27 PNPO ZNF286A HNRNPA2B1 IDH2 ABCA4 TTC39C CCDC160 KRT13 STK11IP PHGDH MYO7B AGA EEF1G APOC2 AGR3 CAPN1 F5 TSFM PROS1 PRDM15 HSPA8 GNPDA2 LAP3 TECPR1 PDIA3 CNTNAP4 PRDX1 MAP4K5 HOMEZ COTL1 CTSZ CASP6 EEF1A2 RAN SDHAF3 CLU ERRFI1 DUOX2 RAB33B VAT1 WDR54 RAB14 GOLGA2 HEXB EFNA1 EIF3B IMPA1 MMUT PSMA2 MPO CCDC60 TAOK2 ENO3 SRRM3 HGSNAT SERPINF1 CFAP58 NSFL1C MTHFD1L FABP3 DSTN SORD PZP TRIM13 ZKSCAN8 HSPA4 SLPI APOA1 MYL6B ATOH1 ACO1 ARB2A RAB37 WDR88 S100A8 SOD1 GLIS2 ISOC1 GLYAT ST3GAL6 CACNB1 EFHD2 ACTN4 CCT7 PSMB4 AK5 ACTR3 KRT76 STARD10 AGL UCHL3 SERPINB8 SPP1 KRT71 KRT77 CABP7 ROCK1 TUT4 AFP SH3BP5L GPD1L GLRX ARHGDIA HPRT1 PPID XPNPEP1 P4HB PIGR DPYS RAB4A CCT2 PLCD1 NEDD8 CRNKL1 DNAL1 BABAM2 PCMT1 DNTTIP2 GSTM3 PMP2 FLT4 EIF4B PSMC2 PAFAH1B1 CDK1 IAH1 ALDH8A1 A1CF TALDO1 CXCR6 ERC2 HSPA5 NAA16 TES HBZ CTBS ENSA LTF FABP5 ALPL DYNLRB2 AGFG2 EPHX2 GMPPA UBL4B NAXD RRAGB ALAD TPD52 KRT38 HSP90AB1 GCLC BLVRB S100A6 PEX26 FUT7 AGT GCNT3 RAB5C PFKL ABHD14B PPP2R1A GFUS TTF2 EIF3H FGG BASP1 TKFC CALM1 LMNB1 TTLL7 ACTC1 SERPINB5 PGD BAG3 ADSL TGM2 PAICS AK1 NIM1K EEF2 KRT26 CCT5 CCT6B CYB5R4 SERPINB4 TBC1D24 SEMA3G CALR TRMT10B SLC15A3 QNG1 PARPBP PSMA7 CRYBB2 UGT8 ANPEP REXO4 ANXA7 TAF15 KRT4 TAGLN2 ZRANB3 TMEM270 TRAFD1 LETMD1 CAPS PLS3 SUPT16H PITPNA NAGA BBS2 AFM CFAP418 QSOX1 SNX2 ESD UBE2L3 ANKRD23 ALDH1B1 DDAH2 G6PD SHC4 CDK17 NEFL RAB3D VTN SORT1 SMIM23 CTSB CBFB DCAF16 MYL12A KRT12 LUC7L3 PSMB10 OPTN MTHFD1 LOXL2 HDGF CTH NTM DNAAF4 CAST LRIG3 RUVBL2 STX6 STK4 CNDP2 SVOPL STIP1 THOP1 STK38 YWHAH PEBP1 PEX11B PYGB PLEKHH2 PYGL WFDC2 SLC26A7 PCBP2 GLOD4 SPMIP4 BSN IGFBP7 CFB EEF1B2 ITIH1 SERPINC1 BYSL FMNL1 ZNF410 IGFBP6 CRYM TUBB4A RPS6KA3 PHF24 HMGB2 GSTM4 KRT23 ARHGAP35 MLH1 ALKBH1 C6 RAB11B OTOA TBX15 TPM1 SHMT1 MYH10 PSMB1 FKBP14 RAB1B IDH1 STC1 KCNIP1 CTSC MROH2A NHERF1 HSPA1A NT5C1A CAPN2 ESCO1 TAGLN3 TRHDE RAC2 TMTC2 ACTN1 NPEPPS PDCD4 FBXO16 PENK FLT1 FGF9 SCMH1 ACTB CLIC1 MYH11 OGN NME8 AKR7A2 NUDT5 PSMC1 LDHA TPPP3 PDXK YWHAZ DPP3 MED22 LRRFIP2 AMBP TUBB2B TCN1 PSMD11 IFI30 NUDT9 INHBA CTSA SERPINB9 OSCP1 BROX PSMB2 MTSS1 TBCA TIMP4 NPC2 FABP12 MSN HMGB1 ACP1 ERC1 CAPZA2 IQCE AHSG GPI RTCA AZGP1 CDA BAX CHTF18 HSPB1 CSNK1G3 ACP5 KDM5A ARPC3 PAK2 DUOXA2 AOC3 PHKG2 SPA17 ACCSL BPNT1 CASP8 PRRC1 HPGD CPA6 ASRGL1 EIF4A3 LRPAP1 TLN1 UBE4B TUT1 PADI2 RIBC1 LIN7A C7 CAPZA1 RUVBL1 ENPP1 SLC9A1 CDC37 WDR36 THY1 GBF1 CAPNS1 MEIOB FCHSD2 PRSS8 KRT84 TNS3 SERPINI1 FGA DUOX1 ANXA4 FABP9 HPX HSPA6 TMSB4X KCNIP2 SEC31B PMM2 PKLR FAM3C ARPC4 VMO1 SYNRG GAA IKBIP BPIFA2 ALB OSGEP DDAH1 CD5L TUBB1 NIT2 CHRNA9 PON1 SEC14L3 DPYSL3 NME1 VCP JCHAIN MYL11 CPQ RWDD4 SORL1 SH3BGRL3 WARS1 ARPC2 DNAJB7 ARL3 LGALS3BP TUBA8 FBF1 SMPD1 ENO2 MYO1H GRAMD4 SERPINB11 PGLYRP1 HBE1 TTC23 PTPA FGD4 LPCAT1 HNMT CCN2 CUTA PDHA2 RBP4 GPRC5C GSR ANP32A NPRL2 PROM1 GALM GMDS SYCP2 PCBD1 PIAS2 GPX1 ROBO2 S100A11 ITIH4 PAFAH1B2 ITIH2 GNAT1 CMPK1 ATP8B4 ENOPH1 RBBP9 HTRA1 ADCY2 ATIC DDX39B CCDC158 MIF STRN4 KPNB1 C1QC ARFGEF2 TCP1 ANXA5 TXNL1 CRMP1 ZNF474 CCT3 LXN MME CAT LGI4 FYTTD1 COL18A1 CBFA2T2 PLA2G2A ST3GAL1 NOL11 ORC2 ANP32B CPSF4L CCT4 CKAP4 AKR1B1 MSLN SAMD4A BRAT1 ST13 DPEP1 AAR2 LIMK1 ARL8B A2M PYGM RAB2B CROCC2 PPA1 TLK1 A1BG OSBPL1A NTMT1 CACUL1 PGLS KRT1 CCDC196 NAXE LASP1 TPH1 TRAF5 HERC5 EIF4A2 PGM2 CD109 CRYGN UBOX5 RNH1 PTK2B PPFIA4 PSMD5 LZTFL1 CCN1 CA1 REPS2 CETN2 HMGXB4 CSTA MBNL2 GOT1 RGS7 PSMA5 MKNK1 ANXA8 EIF5A PRAM1 CALHM3 BICDL1 FGB EXOSC7 EXOSC8 SIKE1 VSTM1 APEX1 ZNF653 SFN CFH B4GALT1 ANXA3 MIEF1 ARHGEF4 ALDOA TKTL1 PGAM2 ACTN2 NUTF2 HEXA YARS1 KRT7 SRI SPC25 SDF4 DCXR ACTBL2 PLS1 ALDH3B1 TARS1 CAND1 MYH9 AKAP12 PSMB3 TPI1 ACYP1 ARPC5 SH3BGRL ALDOC OTUB1 ADAM15 LIPA ATG9B MINPP1 S100A1 SIX6 RWDD2B EPCAM RASEF PTGES3 TXNRD1 CLEC6A PSMD3 USP5 RASAL1 ZBTB44 ITPA TGFB2 PDLIM1 CFI PSMD13 AKR1D1 HINT1 PGM3 MMP9 YWHAQ CCT8 CTSS WBP2 YWHAB FBLN1 AHSA1 PACSIN2 ARSL CA2 CAPZB SRP19 SERPINA6 PFKP ZC3H7B SDCBP VIM C2 NT5DC3 HTR1A UBL7 CKB ASAH1 NUDT2 CADM2 HNRNPR ARHGEF19 RSPO3 RAB3B APRT RAB2A GASK1A DES UBA1 RDX LTA4H FBP2 GMFG FBP1 FCRL1 MPI GNPDA1 GC ARHGDIB PROP1 HSP90AA1 CIMIP6 ALDH3A2 APOD MDH1 PSAP MRPL58 CPTP FKBP11 PDCD6IP TMEM201 PEBP4 TXN TMCC3 CORO1A APOA2 TCP11L2 FAH PSMB8 NAP1L1 DNAJC16 SMAD1 CRYZ PSMD12 ANKRD17 PLEKHG5 MAST3 FUCA1 TTC38 SOS2 UBE4A TAS2R42 CLPX TRAP1 FZD6 MYL6 SERPINB6 H1-2 MYDGF MCOLN2 NUDT21 TWF1 ACAT2 CLN8 SFXN3 RLIM EEF1D KATNAL2 TMEM223 EIF4A1 RASGRP4 LIMS1 EML2 KDM8 CPNE4 NCS1 OPA1 ENAH B3GNT7 KRT3 NACA PPP2CA MT-ND5 PANK3 BICC1 GNAI3 NUDC FILIP1 MANBA TUBB SERPINF2 GFPT1 HYI KRT16 ITIH3 KRT79 IL1RAP RAC1 TPP1 PEPD ALDH7A1 VNN1 LDHB GNS PRDX2 GM2A GDI2 PNP IL1RN DYNLL2 MRPS23 RBM24 PCBP1 SH3BP4 ARHGEF40 TF EFTUD2 RAB17 LIN28A PLTP PPT1 YWHAE EIF3D CHST2 CACNG4 GSTO1 PCBP3 C16orf89 KRT37 PFN2 ALDH1A1 TLR1 TUBA4A KCNA10 SLC5A12 ZC3H7A SYT12 ATP6V1A AKR7A3 UTP25 LDHC GSS TKT RRBP1 RAB43 STXBP2 DDX59 DPYSL2 MPG HSP90B1 CYB5A FRMD4A PSMA6 LGALS3 ANXA2 CORO1B CLHC1 FKBP4 AAMDC RALBP1 FTO LYZ KRT19 TUBA1C NLRP13 PRCP TUBA1A NARS1 FRS3 S100A12 GDI1 EXD2 RBM46 VCL WDR1 RASGRF2 HBB C9 ALCAM PPP2R1B TYW5 CFAP96 S100A13 JPH3 WDR35 SPTLC2 NAA10 CRYL1 ANXA1 SMS PRDX6 NAGK KAZN DSG2 FLOT1 GIMAP4 RPP38 PAFAH1B3 SHTN1 TTLL12 MRAP GOT2 HSPH1 VNN2 SERPIND1 ASTL HSPA1L TRPC5 PSMC3 RAB3A ECM1 CFL1 TPM3 ARFGEF1 CEP135 UBE2V1 PKM C3orf38 PSMA8 COL6A3 ATP2A1

Column: 41598_2018_23537_MOESM1_ESM.xlsx-S2_all_YS-Unnamed_1
Caption: Supplementary file 1, 2, 3, 4
Genes (850): KRT76 HSPD1 SUCLG2 CDH2 SH3BP5 SH3PXD2A KHSRP RAB14 RPL38 NAP1L4 SAFB MRPL39 DAZAP1 GANAB ARPC2 NDEL1 LRPPRC ALDOB BRSK2 RPL13A PDCD6IP AAMDC CSE1L PSMA6 PDXK IGF2BP1 GDI1 LAMB1 RABEP1 HSPA6 ALDH7A1 ADAM17 RIT1 TPM4 NHERF1 KPNA2 ATP5PD PKM HSP90AA1 ILF2 SRI SUPT16H KRT36 CAPRIN1 AIMP1 PHLDB1 CCT2 HSP90AB1 CKMT1B DHFR RPS5 PCBP1 BAX HSPA5 HEXA GALM SYNGAP1 ATP5F1A SAR1B SSB TTC39C TPD52 FABP5 UBE2N RPL17 PHB2 EIF3H ATP6AP2 YWHAQ PSAT1 YWHAE P4HB LASP1 UBE2V1 MPPED2 MTAP TUFM ACTN4 HSPA1L STAT1 KREMEN1 SLC2A3 LGALS1 TRAK2 EIF3C CCT5 ACTBL2 GAMT COPB2 PDIA4 GLRX3 LAMC1 CSRP1 DSG2 CDH1 LUC7L3 ATP6V1E1 ACY1 GMPS PTBP1 CKAP4 SFN UTP11 GYG1 HNRNPL PAICS CTSC FAHD2A CMPK1 ST13 ERP29 HMGCS2 TNC PSMC4 ACP5 MFGE8 RBP4 UNK PYGL HSP90B1 CDK18 HNRNPU ENO1 LCP1 ACTR3 LRRC43 GUCY2F CALU HNRNPD PMM2 DPF2 RPS8 RAN CCT8 ATP6V1B1 VPS18 HSPB1 CACNB1 AASDHPPT KRT23 ATP1A4 H2BC15 TAX1BP1 RPL27 CLTC CISD1 RBM8A PITPNB RPS9 CKB SDC4 GDA PRRC1 EHD1 FRZB CLUH NACA NPEPPS NANS VEGFA YWHAB TFRC WFIKKN1 CCT7 COL4A2 RPL19 SMC4 FTCD PGK1 KRT84 TKTL2 COPG1 NAP1L1 DCTN2 ASS1 HABP2 ACO1 ADAM10 SRSF1 PARK7 UBA52 PYGB YWHAG RGN PTGES3 HEBP1 LIFR PYGM EIF4H MYBL2 YWHAZ CFAP418 ACLY CRYL1 TFG ECHDC1 RPL3 HPRT1 GFUS GLRX5 PSMC2 EIF4B EGFLAM EIF3A CCT3 OGT ANKRD17 KRT17 NUCLEOLIN NEDD8 SORD MVD HBB PHB1 PSMA5 PBDC1 HNRNPK STX7 PFDN1 MLIP RPL8 CDC42BPG NUDT9 JKAMP PHEX PCMT1 YWHAH PPA1 TBC1D9 OLA1 NUDT5 RAB1B KRT4 TARS1 CFL1 HSD17B1 EEF1A2 CTSB NFASC KIF23 SPINT1 ATP5PF GSTM3 TUBB1 NAALAD2 CCT4 INTS13 EIF5A PSMA4 EIF3G AKR1A1 PSMD2 NEU1 SUB1 GAA TMCC3 MLH3 GPX6 ALDOC PRDX6 TXNRD1 OAT PPP2R1A ARF3 JCAD PRDX2 CLIC1 PSMB3 DSP RAD23B GNPDA1 STIP1 PRDX5 RAB8A TINAGL1 DHDH FKBP4 ZBTB40 MAT2A LARP1 FSTL1 VPS4B KIF3C RPS3A SORT1 LRRFIP1 METRNL FBRS PSMA1 COL18A1 RPS14 EPCAM CIMIP5 NASP CDC37 PABPC1L SNX1 HADHB PHGDH ALAD SND1 S100A13 SLC25A11 ATP6V1H SON IGFBP4 TPP1 CCT6B ASNS UBE2K ATP5PO ACTN1 NEU2 RPL13 DIXDC1 VCP STRAP CS MRI1 CNDP1 HDGF CFI TEX19 HTR1A REX1BD VNN1 RPS16 RTCB TALDO1 RPS19 FGA CACYBP EEF1B2 ELOC BABAM2 LDHC LCN2 COX5B TXNL1 CNN3 ARPC3 MYH9 EEF1D EIF3L ENSA FKBP3 MPP1 KYAT1 MYL3 MED11 PSMC3 HNRNPR QPRT PLAUR EEF1G FMO1 GSPT1 GSTM4 DCTPP1 CFL2 PSMB4 AKR1B1 ARF4 SOD1 FKBP14 FOSB YARS1 RUFY3 HSPA8 BLK DDX39B COTL1 KATNAL2 PACSIN2 HMGB2 RNH1 TPM3 ADSL COX6B1 WDTC1 TRAP1 UQCRC2 PSMD12 DDX5 RBMX ADK GM2A ATP6V1G1 SERPINF2 PLOD2 HNRNPH1 PCDH1 KRT75 EFNA1 AHCYL2 CDK9 HINT1 TPI1 NUDC IGFBP7 VDAC1 TUBB DBI RPS18 KCNIP1 ENPP2 SRGN ANXA2 BLVRB ALB PLA2G2A SLC25A4 SPINT4 FST RPL10 PPP2CA DSC2 RHOC MTHFD1 KRT5 HNRNPH3 FBLN1 FABP4 CNBP WDR36 SLC2A9 CAPZA2 RPS25 CYP19A1 STOX2 GASK1A H2AZ2 MAPRE1 INO80B CAPZB IFT38 GLOD4 HNRNPDL PLA2G7 RPS2 CALM1 AARS1 GNS CDK1 FABP3 PSMC1 RPSA DAB2 STAT5B FAH RPS28 EIF4EBP1 USO1 VWA3B SERBP1 AP2M1 SUCLG1 PXDN MYL6 PLOD3 PGD GALNT1 ETFB HDLBP SHPRH SPON1 UCHL1 SERPINB9 KRT77 SFPQ APP TTC38 OTUB1 DDX3X PEBP1 PUDP CMTR1 RPS27L KRT24 CRMP1 GDI2 HSPA4 CLTA RPN1 ACTR1A CYCS ATP1A1 SNX2 PTPRF TF PFDN2 PAPSS2 GLRX EEF2 SHMT1 CSTB APOA2 RPS10 SRSF3 PRKAR1B LIN28A PSMD1 SERPINF1 CPQ LYN RACGAP1 CAP1 SLC25A31 SSMEM1 HYOU1 LAMP5 RPL14 ATIC TUBA3D CTSZ PCNA PAFAH1B3 MATR3 TBCA MPZL2 AKR1D1 UBE2L3 PDIA6 BCAM VNN2 AK2 CANX KRT3 COX5A PDHB PSMB1 UNC45A APLP2 ANP32B RDX GPI CLINT1 NAGA VCL SLC3A2 IDH1 NID2 PPAT ENO3 CCT6A RPL18 EPHX2 WDR1 CSNK1D DNAJB7 GSTA1 NPM1 GRHPR RAI2 MDH2 TIMM13 GLO1 TARBP1 COPA ATP1A2 QDPR RPS11 C16orf78 EIF1AX CDK4 LDHA GFPT1 PLD3 KIF5B SERPINB1 PFAS ARF6 ATP5F1B EMC3 GCOM1 TMEM270 XPNPEP1 CBS NUTF2 TAOK2 KRT72 DCXR NLRP5 RPL4 RIOX1 MANBA PSMA7 VDAC2 HSPA1A ARHGAP25 CCDC88C ALDH9A1 TXN UGDH ATP6AP1 RPL7 GBF1 KRT7 EIF4A2 NUS1 ATP6V1A UBA1 COPB1 CHRNA9 ACSS2 RGS12 HNRNPM CA4 PAPPA COL11A1 G3BP1 TRAFD1 CHP1 GOT1 TKT RPS20 FGB CARHSP1 PABPC1 EIF4A1 ANGPTL2 SDF4 KRT1 AKT2 GALE CA2 QRICH2 EPRS1 CP GNE ACTC1 APRT GALT UQCRC1 FUCA1 PPME1 NDRG2 FIGNL1 NSFL1C RPL24 DOHH NME1 GOT2 G6PD TGM3 CCDC158 NARS1 IQGAP1 ERAP2 ITM2B SEMA4G EIF2S1 KRT19 NME4 TFCP2L1 HNRNPC GSTP1 DCLK2 HNRNPA3 ATP1A3 RABEP2 CLSTN1 HNRNPA2B1 PROS1 LAMA2 ACO2 PDCD5 FH EWSR1 TUBB4A MMP2 CTH MEI1 LTA4H BPNT1 RPL15 ACTB CRABP1 ACAT2 TAGLN2 DDT PLEKHG5 LGMN PCBP2 SPRY4 EIF2S3 GALNT13 NUDCD2 TCN2 MYL6B CAPZA1 RPL12 RPS15A CAPNS1 RPL22 CGN RPL27A GLUL STMN1 RPL10A HPS1 SNX5 CUTA TCP1 RAB11B PSMB7 RPS6 EIF4A3 SNAPC1 ARCN1 GPRASP3 RPL26 RRBP1 BCLAF1 ATP5PB DPP3 AZGP1 COX4I1 ALDOA PCBD1 APOA1 SGO1 EIF3I GLB1 ESD AADAT ACP1 LTF C1QBP GART OGDH PABPC4 LAP3 CTSA RHBDF2 CALCOCO2 YAF2 RARS1 RPS29 HNRNPA1 MYDGF VAPB DDX17 SLC25A3 H1-2 UROD TXNDC17 PDIA3 UCHL3 RBM43 EMC8 CLIP2 DNPEP GAPDHS LDHB CEP63 QSOX1 IDUA HAL ITPA IDH2 ENOPH1 SERPINH1 DCAF11 SOS1 RBM3 TJP2 SLC25A13 PA2G4 LSM1 RIDA MSN HEXB HSPE1 DAG1 TMPO CTBS DARS1 CWC27 STC1 EIF3E DHRS11 S100A11 HARS1 CNDP2 DNMT1 CDC73 JPT1 PGLS TAF15 RPS13 BKGD HMGCS1 APOC2 BANF1 NID1 IL17F CYB5A UGP2 HPD APOB PTPRK CALR ATP1B1 SYNJ2 CORO1B GALK1 NPC2 RPS7 PRDX1 EZR WARS1 FUBP1 ADSS2 NAV1 PSMC5 STX1B GOLGA2 COPE HCK MYL12A MDH1 SEPTIN8 PSMD11 RPL31 PRSS8 ANXA5 SERPING1 SPARC ACTN3 KYAT3 LARS1 SUSD2 ILF3 DUT TPD52L1 KRT79 HNRNPF PDHA1 RPS4X MIF LRRC59 EEIG2 KPNB1 PPIB HSPH1 ARHGDIA FAU ACTR2 HK2

Column: 41598_2018_23537_MOESM1_ESM.xlsx-S3_DE_P_vs_C-Unnamed_5
Caption: Supplementary file 1, 2, 3, 4
Genes (561): GNPDA1 SDF4 PDIA3 LCP1 ITIH1 BPNT1 HPGD ITPA PARK7 GNAI3 PYGM TKFC HTRA1 RUVBL1 PFKL LAP3 FAH TUBB4A EEF1G AMBP ITIH2 GFPT1 PFN1 KRT38 H1-2 VCL QDPR BAX SERPINC1 RNASET2 GC RPS6KA3 EIF4B MTHFD1 CPQ CCT4 DEDD PMM2 MYL6 ENO2 NAXD PHYHD1 BASP1 MUC16 TPPP3 MMUT NAP1L4 B3GNT7 ISOC1 CCT2 ADSL TKT EEF2 PGLS FCRL1 VMO1 CETN2 SH3BGRL SERPINB6 PPA1 VGLL4 MUC4 PGM3 PCBP2 C1QC MIA2 FTO CAP1 ZC3H7B HSP90AA1 NPEPPS GSTM3 PAK2 HSP90B1 CCT8 RASGRP4 PHGDH PEBP1 PDCD6IP SNX2 SERPING1 TNS3 MKNK1 TYMP ANXA2 CYBRD1 YWHAH PSMB2 CCDC57 NME1-NME2 ALDH1B1 TPP1 SET HSPB1 IGFBP6 GSTP1 QSOX1 SERPINB11 ANXA3 CLEC3B TTLL12 YWHAE ALDH9A1 S100A13 HPRT1 KNG1 PGM1 PADI2 FGG PGM2 PSMB1 DSC2 CFB CRYZ NUDT2 PPT1 ANPEP STK4 PMFBP1 PSMC3 IDH1 DUOX1 ACTR2 GDI1 CDC37 PLCD1 MINPP1 MSANTD4 CRMP1 CLU ESD REXO4 ATIC KRT37 MROH2A GPD1L IDH2 CAPZB LZTFL1 ADK TUBB3 COTL1 STARD10 PAICS APOH ALDH8A1 SHMT1 EXOSC7 ACTN2 MSLN ARPC2 WDR1 PLA2G10 GNS SCMH1 KNL1 DDX39B GFUS PDCD4 ITIH4 LIPA EFNA1 ALDOB TUBB NSFL1C CPNE4 HBE1 ERC1 KRT79 CHTF18 TSFM HDGF CNDP2 PBRM1 ENO3 CCDC160 HINT1 PPP5C ACTN4 KATNAL2 EEF1A2 DPP4 FZD6 JCHAIN PIGR IKBIP ARHGEF4 PSMA6 FETUB CFAP46 FYTTD1 SEC14L3 AHSG EPCAM THOP1 NCS1 ANXA8 HP OTUB1 IGFBP7 PEPD DCXR LDHA XPNPEP1 CTBS TPD52 ZC3H7A WFDC2 CAPZA1 THY1 STC1 CTSV MMP9 GSS TUBB1 MTSS1 FBP2 TGFB2 TTC38 HSPH1 CRYL1 MPO ARHGEF19 VNN2 ADGRE3 DOCK4 ALDOC LCN2 CMPK1 MUC1 TPM3 PYGB TBC1D24 YWHAG AGR2 KPNB1 AHSA1 HNRNPD DHX34 C4BPA BBS2 DES A1CF ST13 DBI SERPINB1 AKR7A2 RAB43 PKM CKAP4 SERPIND1 TXNDC17 HPX LTA4H PAM CD5L CUTA DDAH2 FILIP1 ROCK1 RASGRF2 PSMA1 NHERF1 C6 FCHSD2 SH3BGRL2 CFL1 USP5 GSTO1 BTD BPIFA2 NAXE HSPA6 CP UBA1 GLO1 CCDC158 VIM TARS1 ANXA5 PEBP4 REPS2 TALDO1 CLTC BLVRB C16orf89 MAN2B1 EZR AOC3 HNRNPA2B1 OTOA ASAH1 LDHB IAH1 HSPA1L DSTN S100A11 CAPNS1 SMPD1 STIP1 CAT PRSS8 GLOD4 MYDGF PON1 SYCP2 PROM1 GDI2 F2 ZNF474 ADIPOQ ALDH3A2 PSMD12 G6PD APOA1 DLGAP4 TAGLN2 UBE2V1 DNTTIP2 NUTF2 AKR1A1 CAST TMEM201 C4A NIT2 PTGR1 ASRGL1 PCMT1 RAC1 GAPDHS HNRNPA1 LXN KIF3C ACO1 SPMIP4 PSME1 APOD FABP5 EIF4A2 MSN AK5 UBOX5 CAPN1 IQGAP1 A2M LIN28A SHTN1 TFIP11 AZGP1 SPP1 ARHGDIA DPYSL2 CCT3 PRDX2 CTSC PSME2 HNRNPK MYH11 PGLYRP1 APOA4 PDLIM1 GNPDA2 LDHC DPP3 NPC2 GSTM4 FH PAFAH1B1 RAN TTLL7 ECM1 TUT4 HERC5 CEP135 VWA3B HMGB2 IGLL5 PSMA5 YWHAB DUOX2 ALAD EEF1D MANBA SCRN2 PDXK CD109 HSP90AB1 DDAH1 PRDX5 SERPINB8 LGALS3BP FDPS P4HB ANXA4 NUDT5 PCBD1 GPRC5C PGD TCP1 NLRP13 NAGK RUVBL2 MYO7B CAPN2 ANP32B PFN2 CCN1 AFM PAFAH1B3 VCP HRG VNN1 NAP1L1 ARHGDIB PRDX6 MME SERPINF1 PROS1 NAA10 ABHD14B AAMDC CFAP58 S100A8 SERPINB10 TXNRD1 PSMA3 OSCP1 PYGL NUDC NEFL PRDM15 PSMB8 CCT7 IHO1 SERPINF2 CAPS ARPC4 DARS1 TPI1 SMS GMDS PPID CTSA CROCC RLIM WARS1 ACY1 AKR1B1 TRAP1 KRT3 PFKP STK38 TTC23 CFI GSR PLS1 TBCA EIF4A3 SFN ANP32A AK1 HEXB LGALS1 YWHAZ CTSB SELENBP1 ARPC3 SIKE1 CTH DNPEP EEF1B2 CASP8 PPP2CA CLIC1 UBE4A MYH10 GPI HSPA1A FUCA1 MUC6 DCPS EPHX2 MDH1 GAA PSMA7 PTPA F5 EIF3D PLTP FKBP4 ENPP1 TXNL1 CCT5 PSMD3 CKB TTF2 RHOC TUBB2A SLPI PLS3 PPP2R1A FKBP3 ZNF410 ENOPH1 CBFB VTN GOLM1 GLG1 PSAP AKAP12 C7 GCLC GM2A TGM2 PSMD11 GALM VIPAS39 UGP2 LGALS3 PSMD5 TUBGCP6 PI4KA NOL11 ALCAM ACTBL2 MKRN3 YWHAQ VAT1 CORO1A GPX1 IMPA1 OLFM4 C11orf58 ACP5 NQO2 ALDH1A2 MIF NANS KRT7 CTSS ANXA7 LIMK1 CTSL IL1RAP TBC1D9B PGAM1 CAND1 ENO1 CCN2 PSMB3 EFHD2 MYH9 PRR14L FLT4 SPA17 HSPA4 HNMT RDX CHI3L1 TRAF5 SERPINB9

Column: 41598_2018_23537_MOESM1_ESM.xlsx-S4_common_UFP_YS-Unnamed_4
Caption: Supplementary file 1, 2, 3, 4
Genes (297): SDF4 FAH IDH1 MSN TPD52 KRT23 NPC2 TUBB3 CFL1 HSPA6 MYL6B IGFBP7 PROS1 CCT2 TXNL1 CLIC1 CTSZ PEBP1 CP HSPB1 ACO1 PCBD1 TARS1 ST13 EEF1A2 GPI UROD SERPINB9 KIF3C GFPT1 GDI1 PRDX5 TUBB2A FUCA1 VNN1 ADSL YWHAB CMPK1 NUDC PPP2R1A TBCA SET HSP90AB1 HNRNPA1 PSMB1 BLVRB PSMA1 MDH2 NUDT5 SFN TXNRD1 CCT5 FH MRI1 PACSIN2 CPQ STC1 XPNPEP1 CCT3 RAN EEF1G HNRNPK LDHB VCP PDXK TUBB4A LASP1 FKBP3 YWHAQ PRDX6 ENOPH1 BPNT1 HEXA MIF CKAP4 ACTR2 ARPC2 YWHAZ DBI CTSL CTBS HSP90AA1 PPA1 HDGF HSPA1L MANBA PLA2G10 EEF1B2 LAP3 GLO1 VCL MYDGF PMM2 TRAP1 UGP2 NUTF2 PSMD11 CFL2 IDH2 APRT PSMB4 ADK UBA1 NACA COTL1 NAP1L1 CTH PSMB3 AKR1A1 CNDP1 AKR1B1 ALDH7A1 KRT76 TPI1 FABP5 TUBB HNRNPA2B1 KRT7 KRT79 STIP1 WARS1 FBLN1 PSMD12 NSFL1C RHOC NME1-NME2 PTGES3 PRSS8 NAGA DPP3 LGALS1 WDR1 PDIA3 BABAM2 PARK7 RNASET2 KATNAL2 ALDOB GFUS ENO1 CAPZB PPP2CA VWA3B NARS1 ITPA CAPZA1 DCXR RDX CRYL1 TAF15 PCBP1 GAA NAP1L4 TCP1 DSG2 SORD P4HB NANS ESD VNN2 ALDOA TALDO1 SERPINF1 CCT8 AAMDC SNX2 PSMA6 HSPA1A SRI DSC2 YARS1 PSMA4 EEF1D CROCC SERPING1 HEXB PAICS PHGDH ACY1 TPP1 ARHGDIA YWHAH PAFAH1B3 TTC38 FKBP4 GLOD4 CSRP1 CTSB CUTA CAPNS1 DNPEP NUDT9 GAPDHS GBF1 CLTC PDCD6IP TAOK2 ALAD APOC2 QDPR CORO1B KRT77 DARS1 SERPINB1 PGLS KRT1 SERPINF2 YWHAG KPNB1 HNRNPR RAB14 HSPA4 CCT7 GDI2 ACAT2 EIF4A3 PSMC2 HINT1 FABP3 ACTBL2 PRDX2 HSPH1 NPEPPS S100A11 YWHAE ARPC3 ALDOC GSTM3 RNH1 CDC37 QSOX1 PSMA5 MYL6 LDHA HSP90B1 APOA1 TXNDC17 GLRX TKTL2 G6PD BAX LIN28A MYH9 PYGM RIDA EIF4B EIF4A2 CAP1 HPRT1 ACP1 CHI3L1 LDHC S100A13 PSMC3 LTA4H ACTN4 CRMP1 GALM PGM1 GNS CCT4 NHERF1 MTHFD1 PYGL GM2A AKR1D1 PGD ANXA2 ATP6V1A PYGB HMGB2 CTSA ACP5 SHMT1 ALDH9A1 UBE2V1 PSMC1 MDH1 EPCAM LCN2 EFNA1 DDX39B PCMT1 EZR ATIC CFI CTSC OTUB1 EPHX2 IQGAP1 CKB TUBB1 FDPS UCHL3 CTSV CNDP2 ANKRD17
